Source: Rummagene, which extracts columns of genes from supplementary tables. Genes are given as human symbols even where the study used another organism, and not in the table's order.

Genes (5): FGFR1 MYC PIK3CA RECQL4 SOX2
Column: ol-17-02-2303.nxml--Gene
Caption: previous study focused on gene polymorphisms/mutations, while the present study focused on gene amplification (**Table I**)  Gene amplification identified by next-generation sequencingFGFR1MYCPIK3CARECQL4SOX2

Paper: PMC6350188
